Gene lists read by software from the paper's tables and supplementary files (Rummagene). Names were converted to human gene symbols, whatever the organism studied; row order is not kept.

Genes (15): LRP6, PLXNB2, CRK, KANK2, PCDH7, TRAF7, FBXO33, LNPK, PLK2, PTPN9, THAP6, DIP2C, PEX5, ADAM9, RGS3
Column: pone.0022508.s007.xls-Tissue_7A-miR-126tgts_TS

Genes (662): RSBN1, GNG12, RET, CABLES2, PTGFRN, TAOK1, EPB41, NXT2, ZBTB39, PRR12, MAPK6, NIPBL, BLTP1, SEC22A, PIGZ, DNAJC13, SOCS6, ARHGAP12, SATB2, GORASP1, DTX4, TMTC2, HOXA10, RNF38, TCF4, FGD6, NCOA1, CALN1, OSER1, SLC6A6, PTCH1, MTURN, IKZF1, MYT1, LIN7C, PTPN5, CCDC88A, KLHDC8A, FOXO4, FOXQ1, PCM1, GRIK3, MAP2K4, EFR3A, NPTX1, EPB41L4A, ZFP36L1, COL21A1, TNPO1, TFPI, KSR2, ARB2A, HUNK, LASP1, TNRC6B, TRIM67, CAPN7, GCC2, RCOR3, PELI2, TSC1, DCAF7, ADCY2, FAM120C, NAPEPLD, ABL2, ERP44, ACVR1C, NFIB, NFX1, SIRT1, EGR3, SP1, ENAH, SPRY2, TCIM, FOXO1, ATPAF1, DCP2, SH3RF1, PTGDR, CIPC, FUT9, TACC1, TNPO3, HYCC1, ARID2, BAHD1, SLC7A11, GABBR2, CABLES1, CCDC6, RNF144A, CITED2, ZFHX3, KAT7, TMSB10, RIPOR2, PCGF3, PDHX, EN2, MIPOL1, CCDC92, ORC5, TAL1, HEG1, VEGFC, LRATD2, LMBR1L, TGOLN2, PHB1, SMARCA2, GATAD2A, FRYL, SPTY2D1, DOT1L, CDS1, PDE8B, NDST1, ZC3H12C, BEND3, PHLPP2, GNS, RAB24, APPBP2, COLGALT2, AGRN, PHC2, GCC1, PPME1, SEMA6D, ECE1, ST6GALNAC3, TTC9, CREBRF, ALG9, HIPK2, KCNK10, MAN2A2, SYT1, SUCO, BCL3, PAPPA, DDAH1, SAR1A, ARHGAP19, ATP6V1A, PAX9, SRPK2, RUVBL2, APBA2, TET2, GFOD1, SS18L1, CDIP1, NRK, MYH10, EIF2S2, CSRNP1, EDAR, ZNF618, MEGF11, SP2, ERICH3, SOS1, RND3, TMBIM6, PGAP1, TMCC1, PRPF19, KCMF1, TAF4, CORO1C, SLC35F1, POGZ, TMEM167A, ADCY3, MET, SURF4, ARRDC4, PRKD1, F3, PCNX1, EVI5, KCNA1, NAA15, CNOT6, ATP5MC3, WASHC4, TMED5, ADAMTS5, RETREG3, SRGAP2, CLIC4, SPOPL, BMI1, SOX11, SMPD3, ZKSCAN2, KBTBD11, SH3BGRL2, PEG10, ADCY7, TPD52L2, CDR2L, YPEL3, LARP4, MEPCE, BHLHE41, CYP39A1, HDAC5, USP42, DCAF17, DUSP5, SOWAHA, NCOA5, RPS6KA5, RUNX1, NKTR, UBR1, SNX18, STK39, RCAN2, ADORA2B, STK40, FBXW7, RAB20, RO60, HOXB8, GREM1, UPF1, SHE, RERE, SRSF1, NRBF2, MAPKAPK3, NAIF1, VANGL1, PDE7B, HAPLN1, CLCN5, NCAM1, EDEM3, AK2, IKZF2, CCDC28B, NR5A2, SLC39A13, FAM177A1, PDK1, ELOVL6, NRP2, OTULIN, MNT, ITCH, DNAAF9, CCM2, LSM12, ZHX1, RARA, BACE1, CSRP2, PDIA5, ARMC8, C1orf52, TMEM170B, SS18, HDAC4, CTDSPL, PEAK1, SAMD12, HNRNPF, EIF5, ABCA1, SLC10A7, MED1, SUZ12, CDC14B, PTGER3, YWHAB, FBXO33, DCUN1D4, RNGTT, FURIN, SFXN2, THRB, GALNT7, G6PC3, RESF1, SMAP1, TEAD1, NEO1, SLC35F3, POGLUT1, KLHL31, AGPAT3, MARCKS, OSBPL10, NEDD4, TGFBR1, ING5, BAG2, PIK3R1, EHD3, WBP1L, PLK2, N4BP1, RPS6KB1, ERC2, ATP8A1, FXR2, NMUR2, UBR5, GRB2, TBC1D13, SMAD5, PTPN3, FAXC, UNKL, ADGRG6, CEMIP, SERTAD2, MGAT1, ZMYM4, EML1, GCNT2, ECE2, EEIG1, NREP, CDH11, TBC1D22B, PAIP2, NUS1, NUP210, SAMTOR, TMEM266, PLAG1, COL5A1, SZRD1, MPP2, CACNA1A, C1orf21, AGFG2, TSTD2, TAPT1, IRS1, MSL1, E2F7, SCAMP3, NOVA1, ERG, COL11A2, DIRAS2, ZC3H12B, ITGA2, RXRA, STK24, SLC39A10, FZD7, PXN, CEP135, UBE2E2, EPHB2, CTDSP2, ZNF24, GPD2, USP46, KIAA1549L, TMX1, TMEM132E, CCNJ, FRMD4A, MED14, RYBP, FLRT3, CD2AP, STIM2, POU2F3, SEC24A, AGFG1, NDUFS4, PDPK1, WIPF2, UBE4A, BCORL1, ARHGEF6, RAPGEF2, RELN, MFSD2A, NALF2, TXNIP, DCBLD2, HOXB3, NABP1, KLF4, SIPA1L3, EBF4, AFAP1, PGM2L1, PDE3B, SAMD10, XPR1, LBH, DPY19L3, TMEM64, ATP11B, WNK1, HMGB3, TMEM248, C5orf15, MAP4K5, EDRF1, RAB33B, TRIM23, ZCCHC24, SMAD2, NAV2, SASH1, MIER2, NAV3, ZNF827, MOB1B, CCNG1, DCP1A, PDS5B, TENT4A, AMMECR1L, NCOA7, ATP9A, PANK1, ARF3, BLOC1S5, RAI14, RICTOR, APBA3, YES1, CPD, PLXND1, KIAA0232, TANC2, MATN3, NHS, ARID1B, GOLM1, IGSF3, SV2A, PRKX, NAA50, FAM222B, TUB, HBEGF, LRP6, HIP1, FUBP3, SOX7, UBE2N, THAP2, PTPRB, VANGL2, NR2F2, ELL2, GATA2, SGMS1, VPS4B, SERBP1, STK35, CNR1, UST, PPARA, SHF, SH2D3C, OPA1, NEUROD6, ZFHX4, USF3, KDM7A, PELI3, ZNF652, PDGFRA, KITLG, MEIS2, UBE2W, CPEB4, SNAP25, BTG2, FNDC4, LIMK1, NPTX2, APAF1, STAC, GRIA3, LRP2BP, SLC5A3, RGS17, THAP11, ZBTB34, MTDH, SMURF2, SPTBN1, MMD, SRL, ACVR2A, KLHL18, ATP2B1, MPPED2, FAAP100, FLRT2, MN1, SGCD, MLLT10, CASC3, ACTA2, SYNDIG1, DAZAP2, GNA13, ANKS1A, TMEM25, UBE2K, SEMA6A, PPIF, CCDC71, NXF1, REPS1, DKK2, ZZZ3, APOLD1, ABHD17B, TMEM9B, NPEPPS, CLSTN2, STK38L, NALF1, JMJD1C, PITHD1, HTT, BAZ2B, CSF1, BEND4, RGL2, ITSN2, CA12, LIFR, DROSHA, PDPN, NEK2, JADE2, ANK1, GXYLT1, NCBP3, MAPK14, TGIF2, RNF141, RNF182, WDTC1, TBC1D9B, GATA6, MAPK8IP3, TTC39A, CXCL2, ISL1, TAB3, FOXP2, RNF139, UNC13C, ITPKC, MFHAS1, HYOU1, RPN1, TBP, TLNRD1, EYA4, PHF20, PLAGL2, PLEKHH1, WSB1, TET1, PTPN9, PARD6B, MAP2K7, MIEF1, KLF3, KCTD4, E2F6, VAV3, SPATA2, TMEM123, GPAM, KCNAB1, ARFGEF1, MGAT4B, YPEL2, ABCC5, KMT2C, CCNK, CNN3, JAG1, SMG1, NTRK3, MED13, MVB12B, LETMD1, C2CD2, CBFA2T3, TNRC18, PRDM16, UBE2NL, MICU3, TMEFF1, E2F3, CRKL, GLTP, KMT2A, SFRP1, TRAPPC8, FOXN3, DDX6, PLCH1, PPP1R9A, TLK2, RAB11FIP1, SETD7, KIAA1549, NEK6, GIGYF2, ONECUT2, WDR7, LDLR, INSR, MAN2A1, NAP1L5, GGA2, AFF4, CLCN6, GFPT2, AFF3, SRP72, RPGRIP1L, DLG2, SP4, NF1, PHGDH, CPEB3, NFAT5, POM121, GRK6, NKX3-2, MOSPD3, ABCB9, HYCC2, PTGR3, KPNA6, SLC39A11, PPP1CC, FBXO21, ZNF385A, IGF1, ARK2N, RBPMS2, SMCR8, ATXN10, BMPR2, DVL2
Column: pone.0022508.s007.xls-Tissue_7A-miR-128tgts_TS

Genes (469): NRCAM, PLAGL2, ZNF644, CBL, SCD5, SPRED2, STAT5B, TTYH2, FRMD6, TRAPPC8, NPTX1, RANBP6, AMPD2, TBR1, EXOC7, FAM168B, FAXC, MARK1, BAHD1, ZNF629, SESN2, PHYHIPL, SCHIP1, CLCN5, CEP43, TFAP2C, DIS3, ZMYND19, SLC38A9, RUNX1, MBNL1, EDEM1, SLC5A3, BACH2, FOXP1, CSNK1E, GLS, SLC22A15, LNPK, ZCCHC24, UBE2Z, DEK, PPHLN1, EPN1, SOBP, ATAT1, SLC1A1, CTNNA1, SPRYD3, GPM6B, KIAA1549L, ABCE1, SNRK, FOXP2, GRB2, ZMPSTE24, SPOCK2, GAB1, SPRY4, UBASH3B, MYBL1, CDK13, ZNF148, HDAC4, SP4, ZNF609, CLIC5, QKI, PEAK1, PPP2CA, ANKRD52, USP53, ZNF793, TNS3, OLFM1, DUSP3, AGFG2, AKAP11, SMC5, MAPRE2, SOX11, CHD2, PHF21A, RFX1, RALGPS1, CTBP2, PPARA, HNRNPF, FOXN3, PAFAH1B2, ARPC5, RBMS1, PLXDC1, OXSR1, KPNA4, NCAM1, RHPN2, PIGW, APOLD1, SCARB2, NUDT13, RHOBTB1, IRF2BPL, OLIG3, MBNL3, RHEB, ZNF660, PTEN, RAG1, OSBPL11, RFTN1, RAB38, URGCP, PLAG1, FOXC1, PCDH9, ANP32E, RAPGEF5, CDC25A, ZNF618, ATXN7L1, NSD2, PRKAR1A, MIMS1, ARL4A, RNF185, HIC2, TENT5C, SLAIN2, MIB1, STX2, ARID5B, CLOCK, DR1, RBM33, SIPA1L2, DRD2, LYPLA1, CHKA, SIM2, TCERG1, RCOR3, DOCK4, TP53INP1, SNX18, ENAH, MAP4K4, NIPAL3, SLC17A6, DDX5, THRB, PANK3, RAB5A, TET1, CCDC6, MAP3K7, ZYG11B, PDZD2, ELAVL2, PTCH1, KCTD20, PAPPA, ELL2, ETNK1, TNS1, WIPF1, MSL1, ARK2N, MOB3B, KCNJ2, STX16, C21orf91, MAP2K4, RARB, LRATD2, UBA6, RTN4RL1, BRWD1, PRDM10, MVB12B, NFASC, IGF2BP2, ARHGAP24, APPBP2, IGF1R, HNRNPAB, GLCCI1, SOX17, NAB1, FBXW2, ACO1, STIMATE, TFAP2A, FUS, LHX6, CUL3, ZBTB34, LYPD6, ICE2, TGFB2, KEAP1, CALU, FKBP5, FOXJ1, SEPTIN7, CRLF3, MINDY3, SIDT2, TSC1, SLC25A3, MTF2, LMO3, EIF2S3, ATP8A1, DDIT4L, PTPRG, SIRT1, RAPGEF2, PTPRD, RIMS1, TM9SF4, SORBS2, MCOLN3, SFPQ, KHDRBS2, ATP6V1C2, MECP2, DLG3, KMT2C, FBXL2, IRS2, SCN9A, ELAVL4, IFNAR1, CCNE2, ZNF592, LRRC8A, KAT6B, TFAP2B, RNF44, PGRMC1, RNFT1, ST3GAL3, RNF145, DIP2B, SYT4, CPEB4, TIAM1, HMG20A, IGDCC4, ESRRG, BEND3, GATA6, SLC16A7, TMEM129, PHLPP2, YTHDC1, ATP6V1B2, QSER1, ANKRD50, SNX27, STXBP1, BAP1, MAF, ABL2, RTL9, RYBP, TMTC1, SRP72, IPO5, TADA1, TAF12, TMEM237, EXOC5, GPHN, WNT5A, GPC2, ANKFY1, PAX3, SRCAP, PCM1, PPP1R15B, CELF6, LDLRAD4, CORO1C, ACOT7, ZBTB18, TRAM2, GLI2, GCNT2, VPS26B, ITSN1, CFAP97, FOXJ3, MBTD1, CXCL12, MARCHF7, KIF3A, BRD3, CANX, KIF1C, CSNK1G3, APBB2, SHROOM4, AFF1, PRKCE, DCP2, BACE1, EIF5, SEMA6A, SMARCD1, GPRC5C, CLASP2, ZNF516, CCNL2, ZEB2, PDCD4, TET3, YWHAG, PLCB4, ASXL1, CDC42, LPIN2, TTPAL, ATP8A2, MAGI2, BRD4, BNC2, PSMF1, FSD1L, ATL1, DNAJC13, SON, PHC3, SLC6A17, USP9X, COQ7, GJC1, CIAO1, HECTD1, TMEM170B, CFAP20DC, DMWD, CD47, GOLM1, OGT, PGRMC2, PALM2AKAP2, SPAG9, CHD9, ZFAND5, E2F3, TSHZ3, YAP1, SEC24A, CDV3, MTSS1, FAM91A1, MPPED2, GNA13, CCDC80, PPT2, VGLL3, CDC14A, ELF2, PROSER2, HIPK2, TMEM135, ATF6, CUL4B, CCND2, MIER1, IKZF2, ZFR, DIXDC1, CBX1, FAM8A1, NUDCD1, LPP, CERS6, CDC25B, CRACD, TNRC6B, MAP2K7, AGFG1, LGALSL, PPP2R2A, FRMD4A, GNB4, GRK6, GNG7, CNEP1R1, KPNA3, KLF12, WAPL, BHLHE40, TCF4, ST3GAL5, SRC, TAPT1, HOXB5, ARHGEF18, PLCXD3, OTUD3, ASTN1, CEP170, CDON, HMGCS1, RGS7BP, BMP1, LUC7L3, ATRN, DSTYK, NFYB, CTNND2, WDR43, PTP4A1, ERC2, IGF2, MYH10, YPEL5, B3GNT5, DLC1, C1orf21, TMED9, BEND4, NEK6, MYT1L, PRKACB, KATNAL1, TRIM2, ATXN7, CYCS, ATP6V1A, PITPNB, JMJD1C, SIAH1, PEX5, YAF2, RBM47, TNKS2, SLC23A2, TCF12, TFRC, PITX2, NR2C2, MSANTD4, MEGF9, ZCCHC3, MYRIP, MAP3K3, ATXN1, SUPT6H, FAT3, TNPO1, PLXNA4, TTBK2, NRP1, SEPTIN8, FNBP1L, RBM24, CDC42EP3, CDK6, NUFIP2, NUMBL, PCGF3, RRP15, CREBRF, MN1
Column: pone.0022508.s007.xls-Tissue_7A-miR-141tgts_TS

Genes (2188): SLC25A13, LPGAT1, STAG1, LSM2, NLK, SORCS3, AIG1, RIPK2, DNAI7, IQGAP1, CLTA, SLC35B3, CCDC121, DPYS, TXNDC11, ZFP3, PROSER2, AUTS2, NPNT, NRP1, ASCC3, ATP2A2, AQP9, CPED1, EPB41L4B, LEPROTL1, EPC2, EIF4A2, RPL31, HELLS, EIF2AK3, RAB28, TRAPPC6B, EDA, RAB27A, CNKSR2, DLL1, TRIM37, PPP1R8, GPAM, BDP1, P2RY14, CNGB3, PSMD13, TAF4, PCCA, IRAG1, PPHLN1, ART3, SCN9A, GJA5, DLX2, ASPH, HNMT, GAB1, BLCAP, LHFPL2, CAT, SIRAL1, CCNDBP1, RNMT, DCHS1, EID2B, ARMC9, TMEM182, RSU1, EID1, AFF1, ARHGEF26, PRMT2, C18orf32, S1PR2, FOXP2, RNF207, PAM, ERGIC2, DHRS9, FXR2, PGBD1, PHF20L1, ANP32E, CSF2RA, NCAPG, TRPM6, SHOC2, RPS6KA6, SEMA3A, NECAP1, IKBKB, ARL4D, CR2, MGST2, ERCC6L2, EPS15, PUM1, UBE2N, USP8, POGLUT1, ZFAND6, CCDC126, XTBD1, TBC1D25, ACTC1, RNF38, ZNF365, PAX9, TCF7L2, GALC, TRIM9, SIAH1, PATJ, ABHD5, RNF19A, SLC25A3, SAP30L, MND1, LCOR, CHCHD7, B3GALNT1, CNOT10, SENP2, PECR, ALS2, AP4E1, MMP25, TM9SF3, ALPK1, MRPL42, PHTF1, KLHL18, SCIN, HDAC8, CMBL, DAW1, PTPRC, GINS3, PTP4A1, GTF3C2, WDR17, GALNT1, CCT2, THUMPD3, RND3, SNX18, PCDH9, PHYHIPL, ACSL4, USP37, NIPSNAP3A, GPATCH4, TMLHE, OLA1, KAT7, TMEM139, LSM1, CALB2, KLHDC3, ERCC5, ARHGAP6, MRRF, TIGD7, TMEM200A, CEP78, HABP4, NARS2, CASP4, SNCAIP, IRF2BPL, ERAP2, PER2, DNHD1, FSTL1, GLRB, HOPX, GBP3, BMPER, ZBTB24, CLASRP, GNG10, FAM222B, PDE4DIP, IFT20, COMMD10, ERCC4, KRABD5, LDAH, SLC7A3, UBA52, CHML, ELOVL7, DENND2D, PMP2, ALDH3B1, VAMP7, ERC2, MNMIP1, ZNF844, HACE1, LEMD3, OCIAD1, DNAH9, USP44, RFX7, RBPMS2, STEAP2, MGA, PSMA1, FABP4, TWF1, AKAP1, ESRRG, GATA3, PCDHB13, SLC39A14, RMDN2, RBIS, USP7, HTR2A, BCL2, FMO2, GJB2, ADCYAP1, NUP214, ATP5MG, SFXN1, ACTR6, DHX57, NFYA, ZNF597, CNNM1, TTC9C, SLK, PPP2R5E, PPP1R17, YME1L1, LACC1, NME5, RANBP17, BLOC1S6, TC2N, UGT3A1, ZNF343, CUTC, A1CF, CEP63, ACAT1, RORA, KY, RASGRP3, SNX2, ZFAND5, PNN, COX4I1, TCEAL9, TTC19, TFDP1, RAB33B, ING1, TEP1, EBF2, SERINC3, FXN, TMEM260, MYCBP2, PCSK6, SAMD4A, MBNL1, RBP7, LYZ, EDAR, SCD5, RHOT1, TMEM222, ZNF367, HLA-C, IL15, DALRD3, MAGEB6, VPS35, GRHL2, PRR16, LYN, SFRP2, CEP97, CYP4V2, ZNF507, TCEA3, STIM2, POFUT4, ZPR1, PABPC4, TNKS, EXOSC8, TBL1X, ZIC2, ARF1, SKAP2, HMGB3, KLHL31, CTNNB1, JPH1, BICRAL, SYPL2, KAT6B, ALG13, NCAPH, ZNF678, PCDH19, CAV2, LACTB, CRACDL, IFT43, BTBD3, STOX2, AFDN, KRR1, SLC12A2, UFSP2, MS4A7, GABARAPL1, ATG5, LYPD6, USP38, MYO3B, MSTN, SLC35A1, MRPL33, KLHL15, GPX3, GP6, TXNRD1, SPARC, PDE3B, MTNAP1, UBE2Z, PRX, NAAA, SLC26A2, ADGRF1, ZNF248, TUBB6, TOP2A, ARHGAP18, IFT88, UFM1, MGAT4A, ZMYM1, SLC35A3, TAF9, PEG3, VIRMA, TEX30, HNRNPH3, TIMCC, OGN, SLC51A, RASA3, NKAPD1, KCNIP2, CLIP4, MAD2L1, HLA-DPA1, PTMS, KCNJ10, ZMYND11, FGFR2, HDIP1, ATG2B, HLTF, TARS1, TGOLN2, AP2A2, IL16, RTN4, BAZ2B, RANBP1, NCOR1, STK32A, GPD2, COXFA4, DCAF1, ZKSCAN7, USPL1, ADRB2, EDIL3, SMC6, TMED8, RCBTB2, KLHL2, OMG, ZNF528, MTMR9, CXCL14, TRAK1, ELP2, TLE1, FBXL17, ADCK1, ZNF35, TMPRSS4, NEDD4L, GARIN1B, NUCB2, NGLY1, CANX, PTS, COMMD1, HNRNPK, LCA5, ZNF518A, RREB1, ZNF397, PTEN, LSM14A, SLIT3, EIF3A, TPP2, PDS5B, CIITA, PRKCH, PLK3, PPFIBP1, ARL6IP5, CR1, WBP4, CEBPG, PRUNE1, MS4A6A, FAM120C, ITM2B, HS3ST1, TMEM38B, STYK1, CNN3, IBA57, NIPA2, FGFR1OP2, ZFYVE28, ACVR1B, CLIC4, MEF2D, RPS3, LEFTY2, SEMA4C, PRRG4, VCF1, CENPO, ROCK1, RBBP8, PDHB, EED, ERO1B, ZKSCAN2, ZNF615, SP4, S100A12, GOLM2, CENPF, GSKIP, TPR, NTNG1, LONP2, CHMP2B, TANC2, HHIPL1, ZNF514, UBE2K, TRAPPC13, SP140L, STX2, RABL3, PWP1, L3MBTL4, SMAD7, SBF2, CNTNAP2, SS18, PPAT, TRAK2, DDX6, GOT2, TMEM74, IRF2BP2, CFAP263, AKIRIN2, CARD8, SPTBN1, UBE2E3, ZNF552, TRMT1L, SELENOF, E2F5, CCNY, H2AJ, PIP4P2, ANKRD36B, SH3RF2, KATNBL1, BTAF1, ACP1, WNT5A, ZSWIM5, FHIT, ATP9B, PLSCR4, TLE4, CHD1L, INPPL1, ZNF701, PDE8B, LNX2, ZEB1, SLC35A5, CHD6, UBE2G1, PLCG1, NT5E, CCDC78, ATXN1L, ISOC1, SNRPB2, SLC15A4, SHTN1, TENT4B, ARSK, SLC30A5, MTUS1, CDK2AP1, CYBRD1, C6orf89, RNF213, SELENOT, UIMC1, M6PR, NEXN, DGCR8, ZBTB46, NCOA7, TRDN, SMIM11, WDR43, CISD3, B3GNT5, CXCL1, SLC13A5, DNAJB14, YES1, DNM1L, CASD1, BICD1, MPZL2, COX7A2L, TSC22D2, GLS, C5orf22, VASN, ESR2, MORF4L2, TAFA4, DPP4, C1D, TNC, TRIM2, ADARB1, GPM6A, GGT7, MAK, CBX6, RPN2, KIF2A, LPAR1, LRP6, LRRN1, RAI1, SOD1, TAFA2, NCK2, CALCOCO1, CLEC10A, XPO4, C9orf152, SCNN1A, TSR1, CATSPER2, CLINT1, ARHGAP17, RUVBL1, CHMP7, PTGER3, KCNMA1, MLLT6, CDC27, SMAD4, SNX15, SLC49A4, CHCHD3, MTHFD2L, AK7, GABRB1, GTSE1, USB1, ABCD1, ELOA, CFAP44, GSTM4, RDH11, SPTLC1, ESCO2, CFL2, ZNF24, MAP6, LRRIQ3, LIN28B, CC2D1B, GPBP1, RAP1A, DGKE, TESK2, SLC35D4, BCL9L, AGO3, MORN5, ADAT2, NHS, FGF1, RPS6KA2, ERRFI1, NKX2-3, KCNT2, ABCC5, PEG10, ZBTB2, FAM3B, OAZ2, RASGRP1, CAB39L, PTPRM, LRP2, HP1BP3, RPAP2, NSFL1C, MIMS1, TMC1, ADGRE2, AP1G1, GRIK3, LARS1, PLAG1, PAIP2, SNU13, PABIR1, ARL8B, SATB2, VPS26B, APPBP2, LRRC17, ALDH8A1, SLC3A1, JADE3, PURA, PTPN1, AP1M2, SUSD6, KIF16B, ADSL, TCEA2, B3GALT2, GCFC2, JRKL, RBM27, SLC30A9, TAX1BP1, WNT10A, ABI2, PPP1R3B, NCOA1, PPIL2, CTR9, CENATAC, NRBF2, ITGAL, TBX6, PHLDB2, SCRN2, IPMK, CCAR1, SLF1, RECK, MAST4, HLA-F, PLPBP, ATG14, RLIG1, NADSYN1, NOTCH2, MTMR7, AMOT, ADAT1, RIT1, MAT2A, DOK4, TMEM47, PMPCA, SLC38A4, ZNF207, COX20, SRGAP1, TYROBP, RXFP1, ABHD13, TMEM170A, RASGRF2, MLPH, MVP, PFAS, CNTLN, LYPLA1, TBC1D30, IDI1, ZKSCAN1, CLDN11, PLEKHG1, CCDC9B, ATP10A, DYNC2LI1, MICU3, CDON, RYR3, EPB41L4A, POFUT2, DNAJB4, TAF11, TANC1, FRK, CCDC80, CZIB, TNFAIP8, LZTFL1, TBC1D32, TTL, TRAF3IP2, NGEF, MYCL, NSF, SEC24A, PTMA, ADAMDEC1, GRIA2, HBB, ZFPM2, TFEC, CCHCR1, SEC11C, TASL, AZIN1, IMPACT, SRP72, ESM1, MAPK3, KCNH2, BTN3A1, BORA, CLEC4M, MMAB, KLF11, MMD, SLC26A7, THSD7B, CXADR, NEK11, ASXL1, IQGAP2, DYNLRB1, ZNF605, PIGX, TTLL5, IFT54, JAG1, SCN3A, C9orf85, GREM1, FNDC5, FGF12, ZNF527, CCDC68, PCNX1, AKAP7, RNF135, ABCD2, CPT1A, ZYG11B, MGRN1, TET2, UMPS, METTL21A, MTMR2, ACSL1, PRR3, TBX3, FRMD4A, BTBD7, TERF1, HYCC1, GNE, SGSH, CAPRIN2, IMMT, RORC, RBMS3, CHN1, KANK2, ZSCAN30, TTI1, PKIB, GABPA, FAM204A, ZC3H14, INTU, PRKCE, CTSO, ARFGEF3, CYLC2, GIGYF2, VEGFA, DDX47, CLUL1, DACH2, ZEB2, FAS, COG3, RBMX, CEACAM6, RAB3C, TMEM245, ZBTB18, MICAL2, INTS6L, CNTN4, PTK7, DAPP1, FAM120A, EIF1AX, NUB1, POLR3F, PCYOX1, CLDN19, PLCL2, IQCC, MSH2, ATP6V1A, HMCN1, GRIA3, ECT2, CDPF1, FBXO36, SUCO, PIEZO2, TLN2, NEU1, RTN3, SMS, UBE2Q1, CNPY2, KIN, ZCCHC14, SALL2, TMEM128, EML4, PEX12, WTAP, MED13L, IVNS1ABP, C12orf43, HOXD9, VAMP1, SENP6, DCN, KPNB1, SEC14L1, LMO7, GIN1, CSMD1, AOPEP, IPO5, GPATCH2L, GNAQ, PIGN, B4GALT4, PPP1R12A, CCNJ, YWHAZ, STUB1, DNAAF10, PHB1, TOGARAM1, CDC14A, LRP2BP, GAPVD1, DIP2C, NCAM2, GOLGB1, ZNF174, RBM41, KITLG, PIK3C3, SMC2, PTGR3, GPR158, C5orf34, RNF150, ARMC1, IFI44L, IKZF4, ABCF1, CTNNA2, MINAR1, ANO6, B2M, ZNF800, PHF12, ZNF300, WWC1, ZNFX1, RNF130, FBXO22, EMP2, PDK1, CAP1, DDX3X, TUT7, ADAMTS9, GFM1, ZNF785, MRPS30, INHBA, GPALPP1, RGS14, RPL37, LHX9, GPAT4, ZIC4, RUVBL2, ZNF267, TUBGCP6, ETV1, MKX, CIAO2A, PCK1, RIC8B, ZSWIM3, ATP8B4, RAB13, CCDC171, RNF43, DKK2, NFIB, FBXL5, NF1, TRAF4, PROS1, HECTD2, TMEM267, MID1IP1, HOXA10, ZBTB20, RNF144A, TIMM23, DISC1, GCA, NARF, CCDC191, OSBPL10, DMXL2, ADK, EXOSC9, ARID1A, CCDC59, ITGA10, TTC9, CARMIL1, TNFAIP1, ATP23, HSPA9, PDE11A, LETM1, MTMR6, BAMBI, LIMS2, LRP1B, GUCD1, HMGA2, ADAMTSL1, OCRL, TSHZ3, ZFP28, ZSCAN22, FAHD1, DCLK1, SHLD2, IL7, DPYD, CHD7, RERE, VCF2, RBM34, EBF3, NR3C1, HBP1, FNDC3A, KNDC1, WWC2, FMR1, CD302, PHF3, CDH10, SPDL1, DMXL1, MTMR10, HLA-DQA1, RAD51AP1, CA2, GET1, ACTR10, CAB39, ADGRL4, HLA-DMB, EOLA1, RNF115, ACOT8, SPIDR, BRCA1, ARID4B, RAB8A, ZNF502, PI16, EMSY, NEFL, AGBL3, DHFR, MOAP1, DOCK5, TMEM17, SLC2A5, ARID2, MORC3, GLYATL1, ZFHX4, LILRA1, RPL11, TIMP3, STK38L, RNF157, CPD, RUNX1, PAFAH1B1, ARHGAP1, PDE12, SOBP, MRPS28, DNAJC10, THSD7A, TTLL11, PKNOX2, FBXO33, HUNK, SYTL3, CAMKV, UBXN8, KLF15, CDK5RAP1, CYTH3, ATP5MC3, SCOC, DSN1, ITGB3BP, WSB1, INTS11, DDI1, C3orf18, SLC6A12, FEN1, DVL2, ADGRB3, FYTTD1, PSG1, MBOAT2, FIP1L1, PAQR8, GPX8, BTN3A2, TPST2, HJV, DDX19A, PAPOLG, PTGR1, SLC4A4, DTX4, CCDC102B, IFNLR1, NDFIP1, PI15, GPR34, CBX3, CBX1, KCNE4, CNTNAP4, FHL1, NSD2, KBTBD3, PBDC1, RBFOX2, ST6GALNAC3, NEK4, TTC23L, KBTBD4, CYP39A1, OGFRL1, VPS45, UBQLN2, CFAP157, SLC19A2, LRRC37A2, GEMIN6, LPCAT4, CMTM4, TMEM14C, FBXO38, TNNI3K, ATRNL1, CAMSAP2, NOX5, IGF1, PDSS1, SIM2, EPHB1, SCYL2, AKAP6, PPP4R3B, B4GALT6, ANTXR1, SRSF5, CXorf58, FANCF, NID2, FGFR1, RHOQ, ENPP4, GOSR1, SON, ZNRF2, SIPA1L2, GLIS3, LRATD2, SDCCAG8, PTPRJ, NUP205, CDIPT, NAE1, SLAIN2, YIPF4, HACD4, TIMM17A, NUDT13, YY1, ALKAL2, MOSPD2, CIAO1, ACTR3, HERC4, NOTCH4, KBTBD11, FN1, PACC1, CSTPP1, ADAM28, HECW1, LANCL2, FBXW10B, ETNK1, CPEB3, OTUD4, ORC3, SRRM1, CDADC1, NALF1, CSF1, LRRK2, ATP11C, RPIA, TMEM123, ID2, C7, APH1B, PLAAT1, ZBTB35, OGA, SMAD2, HOXA5, SLCO2A1, POLR2H, ZBTB47, AREL1, BARD1, PCP4L1, CLEC7A, KATNA1, PRSS23, HFE, RARA, PCDH20, ADH6, ESS2, TUSC2, ELAVL2, CFAP70, MAN2A1, ZNF664, UBE2NL, RPGRIP1L, SDC4, MBD5, CUL4B, SNAP29, ATP6V1C2, PTBP3, ALB, PLEKHH2, MAGI2, RABGEF1, GUF1, ARMH4, ZNF606, LRP4, CCDC122, TCAIM, SLC11A2, IL17RA, GLRX3, CDH18, SEC22B, TDG, SLC35E4, MDH2, BORCS7, PHF14, MTTP, ANKRD7, ZIK1, GNAI1, PAPLN, LSMEM1, ZNF829, DORIP1, SF3B1, SH3GL3, SYT13, GGNBP2, ZNF439, TM6SF1, PDZRN3, BDNF, SLC9B2, SAXO2, FAM135A, CIRBP, TRNT1, ZNF326, NOL8, UTS2, KIAA1328, NEK3, JADE1, BPHL, PPM1E, ZNF451, RAB11A, COL6A6, PPP2R5C, KDELR3, MARK1, B4GALT5, RHPN2, HSPB3, APOBEC3B, ZNF551, SNRPF, STAT1, KIF1B, ZBTB11, NEK7, GM2A, YPEL2, MRPS17, SEPHS1, SMC4, TMEM263, SIRT5, TAF4B, CADPS2, CDKN1A, TLCD5, NCBP2, SEMA3C, OSBPL8, NRIP3, TXN, TIFA, OSBPL9, TMEM219, KICS2, PTK2B, TLK1, PRPF38A, CYP2A6, EDEM3, TFAP2A, PJA2, DNAJC2, SNRPE, USP16, CYTH4, CAAP1, PGM1, WDR77, TCF20, EEF1AKMT3, LRRC49, TRIAP1, MYRIP, PABPC1L, BDH2, FSAF1, FZD3, MYEF2, ASB1, TSHZ2, CEP164, XPO7, QKI, MLF2, CETN3, SLC2A11, NHSL1, MYO1D, SUCLA2, ARID4A, CCDC93, STX18, ACOXL, PLXNA4, UAP1, LRRFIP2, DDX42, CBY1, DNAJC25, TP53BP2, ARL3, MIDEAS, PPDPFL, FRYL, PRKAG2, AMD1, PHF10, RBM47, RUNX2, HIF1AN, PTCD3, ZNF550, MCMBP, BTBD10, PABPN1, C3orf52, RGS12, ST6GAL2, HSPB8, COX17, SRPK2, BPTF, PLEKHS1, PDS5A, KBTBD8, UBA5, TBC1D13, SEH1L, HNRNPA1, ETF1, DBF4, TOP3A, EFHC2, SEC23IP, RBM6, CRLF3, DCDC2, FEZ1, KCNJ14, SAE1, GABRA2, NHERF4, NDUFAF6, HSPA13, DNAJC8, PTGFR, PELI1, ENC1, NHLRC2, NOC3L, KHDC4, SYT14, SPAG16, ANXA4, TSPYL1, SLC7A7, HMGB1, CLTC, L3MBTL2, VASH2, RNF32, SULF1, SLC25A21, GAS1, PARP9, NAPB, BNIP3, RWDD3, DNAJC16, CEP128, TMEM144, CDH11, TBC1D9, GTF3A, RPL34, NETO1, ATP2B1, GTPBP4, TSPAN7, TMEM273, PDK4, CTPS2, TSNAX, TCTN3, VWA3B, KCND3, MOSPD1, PURG, IL1R1, TBX21, C1QTNF3, SLC39A8, PARD6G, POTEM, SLC2A13, DSC2, PTCH1, TMEM248, UHMK1, RUBCN, PICALM, UTP3, BMPR1B, UBIAD1, SLC71A2, HSPA12B, SEL1L, ZNF84, RPS6KA3, VPS54, RAVER2, CWC15, CCDC197, RAB11FIP1, SUMF2, ZNF460, SLC35B4, NOL7, BLTP3B, IL1A, SARAF, SORBS1, NDUFB1, KIF26B, DUSP6, AMPD2, RALA, NEK6, CAP2, SMG7, ABITRAM, ZNF436, MAB21L1, SET, TNPO1, PTCD1, PSKH1, CHD2, FHAD1, SP100, NRXN3, SERTAD1, SPATA13, FDFT1, ALDH1A2, AKT3, RAB15, PEBP1, PRKAG1, RCAN2, WDR48, UBE2B, CEP126, MFHAS1, SASH1, SPG11, NDUFA9, CALR, MUC3A, CDH3, TENT5A, C9orf40, PDIK1L, PREPL, NBPF10, ROBO2, SPATA18, CDC25B, C18orf54, EIF4E3, RIN3, GDPD1, SPAG1, PPIL4, HERC3, RMDN1, CAMLG, EFCAB13, SUSD1, PRUNE2, DDX5, TOR1AIP2, DLGAP2, OMA1, FAM32A, GABRG3, EVA1C, XPNPEP1, COX11, MEGF9, ZNF160, CCDC7, NUS1, RPE, MX1, CAV1, NR5A1, TFAM, WWC3, HDAC9, SNX4, RNF183, ATP2B3, HPRT1, ING3, DCLRE1C, GRAMD1C, ATP5IF1, BMP6, SULT1C4, AIRIM, NUDCD2, ZC3H11A, PSIP1, FKBP9, TET1, CAVIN1, AK2, APOBEC3A, PNPLA8, MAGI1, SLC16A1, MACROD2, PRKACB, GLCE, S1PR3, DNAJA1, WDR35, HPS3, NSD3, SPG7, EFCAB5, ABCA13, JAKMIP2, ENPP5, DONSON, SLC30A8, LMNA, ZNF346, PPP1R3A, CILK1, RNF17, TOR1AIP1, BCOR, LIMK1, EDNRB, NUDT12, NFXL1, CAMTA1, RAPGEF5, KALRN, BBOF1, CFLAR, MEGF8, NDST2, TFE3, AIFM2, NEK9, SEPTIN4, PKD2L2, ANGPT2, TNS2, CDS2, MLLT10, CEACAM7, NIBAN2, ACTB, PTPA, RAB14, HIBADH, RAB3GAP2, RAB12, SMN1, ARF6, CALCRL, CYRIB, PRELID3B, KMT2E, ARV1, STMN2, ZFYVE16, AAR2, MTRF1, SMCO3, ABCE1, SEPSECS, AEBP2, TM9SF2, SPX, KMT2C, NDUFA10, ZNF384, KTN1, ERAP1, DYRK2, C1orf52, TRAPPC3L, DLG2, TRIO, NET1, ZMYM4, MTARC2, NIPBL, MFSD1, EZR, SELENOH, LRPPRC, MOB3B, ZNF765, MYO3A, BTF3L4, CHRAC1, CCDC178, DNAJC15, CAPZA2, PRG4, CFI, DMTF1, HSD17B11, CHMP5, SLFN5, NHLH2, SEPTIN8, TRIQK, PRRC1, KCND2, CYP2A7, RPP30, ST3GAL6, RPGR, CDC42BPA, ZNF354A, CPEB2, GTF2I, HTRA2, CEP170, TNN, NDUFA12, FAM219A, KHDRBS1, ERBB3, CCSAP, EIF2AK4, MRPL1, ZFR, PRIM2, ZNF280D, BCL2L13, ABI3BP, UBE3B, AP3M2, DOK1, SPATA1, MTM1, CISD1, SOCS4, SAMD5, USP22, RIMS2, HCN1, ZNF638, UBE4A, NMD3, GINS1, PCM1, CFAP58, CEP192, SEPTIN11, EPB41L3, MKNK1, NUDT7, AXIN2, GMFB, SRPK1, TSLIG3B, MOCS2, ABHD1, DPH3, CYBB, SNRPN, MYCN, ATP8A2, TBC1D19, CD55, HCFC2, ETFBKMT, ZNF337, NEK1, ZNF644, CREBBP, H1-0, CCT8, CD24, SLC6A15, PROX1, PTGFRN, UBAC1, ITGA6, DBR1, TP53INP1, BRWD1, LIN9, HNRNPL, SQSTM1, SNAPC3, GCC2, B4GALT3, TTC39B, TWIST2, LY75, KCNQ5, PTPRR, ADD1, HOXA1, GDA, NTN4, TGFA, PPP4R1, FOXP1, ZRANB3, RAD17, DMD, HGH1, IL12B, THADA, PCF11, PDSS2, USP13, NR3C2, MARCKS, KAT2B, AXDND1, FRA10AC1, LSR, KLF8, DRC8, GPC6, HEY2, SHROOM3, ZFP64, KLHDC7A, CLIP1, TMEM268, RBM8A, PGS1, ALDH7A1, AKR7A3, PALLD, NAALAD2, N4BP2, PTPN4, CDH1, ATP7A, RILPL1, NDUFAF7, QTMAN, PANK1, MARCHF7, PGRMC2, FRAT1, DDHD2, ITPRID2, FGF2, VRK3, APBA2, ZNF302, HSD17B6, ZNF672, TMED5, BEAN1, PODXL, DDX10, PPP1R3D, TAPT1, SQLE, EPOP, RAB10, MDM4, PHC2, NFE2L1, CUL5, JPH4, ERICH1, UBTD2, LGI2, EXOC6, ZNF839, ALCAM, SOX6, AP4B1, TRIP10, MTERF1, C10orf53, LILRB2, USP48, GPR107, ZNF655, IFTAP, KPNA1, FAM149A, BMP2, RFX5, C11orf68, CHIC1, TRAFD1, LRRC59, ATE1, STXBP5, ARSB, IGSF5, CD44, GSTM2, EIF3F, ACTR3B, TBCD, ABRAXAS1, USP6, FERMT2, NQO1, EIF2S1, KCNJ16, TMEM67, IRAK1BP1, KANSL3, PABIR3, PDCD6IP, RASA1, TNFSF4, ABCG1, GGA2, RBBP5, ENDOD1, VMP1, NEGR1, COQ5, SUZ12, KCTD12, CDIP1, LRRC58, BPGM, CDH22, STARD13, ZFAND3, S100A1, SGK3, DNAJA2, RNF11, CDH19, OSER1, PTPN21, TBL1XR1, SH2D4A, TBX18, DHCR24, MFNG, ZNF483, LRBA, EDN3, ARHGEF28, PWWP3B, CNIH1, ANKS6, KYAT3, EBF1, ABCA1, ANKAR, PF4V1, RIOK3, RAB27B, GCNA, FUBP1, HOOK2, TMPRSS6, SHOX2, KIF18B, VTI1B, LAMP3, COBL, EPB41, ZBTB3, VIM, NPAS2, KCNH8, LYSMD3, ZIC5, POLDIP3, MAL2, MTFR1L, CCNG1, PTGES, CD163, TIAL1, RSAD1, NUP35, FAM114A2, UPRT, ATF7IP2, ERGIC1, NIT2, RBM26, SGCE, FAM177A1, ANGPTL3, POU2F2, ELF3, PTHLH, DCP1B, GKAP1, RNF34, PSMD7, UVRAG, MYO9A, UBXN2B, ZNF184, IL27RA, DNMT3B, PPP4R3A, CKAP2, RAP2B, MAN1A1, ANKLE2, ZBTB16, SMIM14, CYP4F3, SPATA6, ELL2, ANKRD46, CPAP, TPM4, PDE1C, GSTM1, MGAT2, TLL2, SCAF11, MYO5B, CIBAR1, COX15, DENND1B, POLR3GL, UNC5C, WWP2, ETV7, SCLT1, HMGCLL1, FMN1, PAPPA2, BBS12, RELN, DGKD, TSPAN6, HELB, ELOVL4, CFAP47, UFD1, AQP3, CTNNBL1, GABPB1, HLA-A, STRAP, PHF8, MRM2, HTR2C, ODF2L, DYNLT5, ECM2, THEMIS2, KLK12, NR2F2, TRMT11, PTX3, MICAL3, SCMH1, NCOA3, ZFX, SAP18, ZNF519, PTPN2, RCBTB1, MED13, E2F3, PIGU, ARFGEF1, SGMS1, ZC3H7A, LGR5, DMGDH, MRPS23, PLP1, DDX55, APP, INTS2, ZRANB2, DHFR2, PPP3CB, PPP1R15B, ATP11B, EPB41L1, MED1, TUSC3, ACACB, UST, STXBP1, GALNT11, GRM7, SUGT1, RBMS1, BTG2, FGD4, ANO4, TBC1D31, STS, TRPS1, STK3, DDX25, FUT1, DOCK8, INTS6, PSMA4, C4orf33, MGLL, LYPLA2, BUD23, CDC42, IL4R, EXOC1, ATG3, STRBP, MUC20, LYZL4, AKIP1, VRK2, CCDC12, AARS2, SYNCRIP, TSC22D1, PTP4A2, USP3, SLC35F5, MFN1, DTWD2, SEC24B, SEPTIN6, RGS7BP, RBL2, PTPRK, CTNNA1, STK38, MRPL58, NEMP2, ZNF124, CREM, CBLL1, STAM, GIT2, CSPP1, CAPZA1, SLC33A1, DPH7, GHITM, INSYN1, IQCB1, GRB14, MLF1, YTHDF2, RBAK, BCL6, MTMR11, TYW3, XPO1, SYT9, AATF, NBN, TOP1, REPIN1, SRA1, RABEP1, ANKRD50, PM20D2, TMEM14B, TRPM8, GREM2, PXYLP1, NFIL3, SKIC3, PLCB1, DOCK2, PAK3, PLXNA1, ATP1A4, MORN4, LBR, EVA1A, FAN1, NUDT6, THAP6, CLEC4F, TTC3, FRY, LAMC1, PPM1K, MPP3, CADM1, KRT17, TRIM11, POGLUT3, CEP85L, ARHGAP12, AHI1, IL6ST, DEUP1, SMCHD1, RMI1, ZNF398, HSD17B12, CALU, CYP4B1, KIF20B, HNRNPLL, PLEK, PCNP, SERTAD2, ZZEF1, TTC32, SPOPL, SYNE2, ABHD17B, FBXL2, IRAK3, VEZF1, ZCCHC3, GRHL1, AGGF1
Column: pone.0022508.s007.xls-Tissue_7A-miR-205tgts_M

Genes (262): ERBB4, TEAD1, STS, AMOT, SCMH1, CBX1, UBE2N, TMEM260, TOB2, PHC2, IKZF4, CENPF, CDK14, ZHX3, PPP1R15B, TRAM2, GSE1, NFIB, SIRAL1, TIAL1, GRAMD1C, DHCR24, PPM1H, MAGI1, GOLM2, TM9SF3, COX11, OCIAD1, CHN1, PTK7, SLC5A3, TIMM17A, RNF4, TET2, FAM120C, TP53BP2, PTPRM, TNRC6B, LIN9, SLC7A6, UBE2G1, STK3, MID1IP1, MED1, TRAK2, TBX3, SMAD1, KPNA1, SERTAD2, LHFPL2, GALNT7, NOTCH2, FAM120A, GTF3C2, RPS6KA3, MFNG, DDX52, PRKCE, ETNK1, MGAT4A, XPR1, MAGI2, GLIS3, TASL, B4GALT5, AEBP2, ENC1, AFF1, NAA25, CSF1, XPO4, PHC3, ABCD1, CTPS2, NFAT5, NCOA1, KLF12, TAPT1, ERBB3, NSD3, TRPS1, HS3ST1, ABHD17B, SLC4A4, NEU1, ACSL1, MMD, MTF1, BCL9L, CDK19, BMPER, SLC35A1, LRP6, HYCC1, KLF3, HSD17B11, SLC19A2, DOK4, ZNF609, AAK1, PHYHIPL, SEPTIN11, RBPMS2, RUNX2, RARA, NALF1, SRSF10, SORBS1, RAN, UBE2NL, SCD5, JADE1, VEGFA, PARD6B, AXIN2, LYPD6, B3GNT5, LRATD2, MAGI3, PLEK, FRK, TP53INP1, TBX18, JPH4, CSPP1, DLG2, WWC1, HNRNPK, GATA3, TENT4B, ENPP4, AFF4, PTP4A2, LDLRAD3, ERRFI1, JADE3, ANK2, PCNX1, PTPRJ, INPPL1, IRF1, SLC35B3, FBXO22, PTEN, EZR, SHROOM3, WWC3, XRN1, CPEB2, CALU, ADAMTS9, SELENOT, CDC14B, SBF2, MORF4L2, TRA2A, ZNF518B, ATP7A, INHBA, MECP2, PJA2, NSF, MGA, AFF3, NKX2-3, TLK1, CLASP1, HERC3, WDTC1, LCA5, NALF2, TSHZ3, LRP4, MICU3, PAX9, CADM1, ZNF148, HNRNPH3, ABI2, LRRK2, C10orf53, EVA1A, YES1, RNF213, LYSMD3, KY, MGRN1, SS18, GLRB, ACSL4, EPB41, CLTC, SUSD1, ELF1, UBFD1, TNPO1, IFI44L, HIF1AN, EVA1C, TGFA, SATB2, GMFB, PI16, LPAR1, PRDM16, B4GALT6, IL1R1, NEK6, WWC2, DUSP5, SYT9, RAB11FIP1, SULF1, GXYLT1, CCDC93, PCDH20, ZCCHC14, SYPL2, VASN, CALCRL, NR3C2, CANX, LIMS2, GAB2, LAMC1, MIDEAS, STRBP, SNX27, CCNJ, COXFA4, SGPL1, MED13L, TET1, MIER3, TNFAIP8, ZBTB38, RBM47, TMEM263, SLC71A2, SPOPL, DDX6, TXNRD1, TC2N, CPSF6, AP1G1, APOLD1, IVNS1ABP, ESRRG, IPO7, RAP2B, LCOR, INSR, MARCKS, CNP, BRCA1, SMAD4, CLDN11, ANKS1A, BTBD3, EPS15, BEST1, PSD3
Column: pone.0022508.s007.xls-Tissue_7A-miR-205tgts_TS

Paper: PMC3141058 (part 3 of 8)
